Paper: PMC7730798
Gene lists read by software from the paper's tables and supplementary files (Rummagene). Names were converted to human gene symbols, whatever the organism studied; row order is not kept.

Column: 13395_2020_254_MOESM2_ESM.xlsx-MYOBLASTS-Table_2
Caption: Additional file 2: FFold changes in WT and calpain-3 deficient myoblasts and myotubes
Genes (340): PLTP, GDF15, GLIPR1, PCSK9, CRABP1, PCDH17, CAVIN1, ENPP5, MYOM2, TMEM176A, SHISA2, CLPTM1, COG1, GBX2, QPCT, TNFRSF1A, EFNA5, POLR2A, SRPRB, OTUB2, IRF1, AP2A1, PIGN, RGMA, PLEKHJ1, ADGRL1, LMOD1, CPNE2, CSF1, HES6, UBA7, CACNA1H, DMAC2L, CD274, ACTC1, MTCH1, MRPS27, PBX2, PPP4R1, PIP4K2B, ST3GAL6, MGST2, TOB2, BCL9L, ITGA11, EHD4, MYBPH, COL6A3, PDCD11, MFAP5, LPL, FOXS1, CCN5, RAB32, ADAMTSL4, CX3CL1, COL4A1, ELOVL6, FOS, PROS1, DUSP1, AP1M1, PAPPA, SULF1, GJB3, PPARG, ANKRA2, BMP4, SLC8B1, TCAP, WDFY1, PKIG, HTRA1, PNPLA2, DTX4, EFNB1, SELENOW, NLN, HSPB1, EEF2, ATP8B1, SNX7, TRIM11, COL6A1, GSK3A, OAS2, ATPAF2, PAPSS1, GPX3, TIMP1, CATSPER1, H2AJ, ZFPM1, IGF2BP1, SF3A1, PLOD2, SLC25A30, FXYD6, LIMS2, RFTN2, NEURL1, SCD, ADAM12, CAPN15, CSRNP1, ADRA2A, PTGIS, OXCT1, PARK7, SLC1A3, TTC7B, NCAPH2, SSBP3, ATP2A1, ATF4, GALNT18, FST, LMOD3, HP1BP3, PALD1, ASB2, TCEAL5, ALDH18A1, OLFML2B, ITGA5, PIAS4, VAT1, LRRC57, ECM1, BAK1, COL1A2, ARRB2, KLK8, B3GNT6, ARHGEF11, THRA, FOXP1, DLX3, FSCN1, PIK3R2, EPN1, FOSL2, ARTN, NFIC, KLF5, TOMM22, CDC42EP5, ACTN3, MAF, PPM1G, CHRD, CRABP2, RGS17, ERCC8, YBX3, HOXD13, RDH5, CFL1, CCN2, MCAM, ZFP57, CAPN7, MORF4L1, SLC7A3, RGS16, AMOTL1, MYF6, SERINC3, NOCT, CDSN, COL16A1, UBA5, GALK1, SNX22, MOSPD3, DHCR7, EFS, MZF1, PGAM2, GALNT4, STK35, FCRL3, SCLY, BRD2, IGFBP2, ABCA3, MMP17, IP6K1, TBX1, IP6K2, ATP5F1C, JUNB, ST6GALNAC2, CD200, GATA6, SCT, FOXQ1, F2RL2, CBLN1, DUSP4, MED14, GLB1, SOX4, NFATC4, HMGA1, MGAT4B, ARL4C, WAS, TK1, NKD2, FMNL2, SIRPA, SMARCC1, CNOT3, CAP1, MYH3, CTSH, HOXB4, IQUB, MYOG, H2AZ2, DUSP10, CARM1, PALMD, BNC2, PHLDA1, PSME3, INHBA, CHI3L1, CTXN1, TWIST1, COG8, SNX11, IGSF3, SCD5, BCAT2, NQO1, BET1L, MAGEE1, MYOM3, PLA1A, ACTG2, ELOVL5, GJA5, GNAI2, SPATA13, RGS4, HOXB7, CDKN3, EIF4EBP2, IGFBP7, CDC42BPB, UPF3A, PIAS3, KLC2, MEST, SGCA, EID2, CDO1, COX7A2L, BIRC2, NLRP6, TNNI1, INO80E, CALR, VAMP5, KCNK13, EN1, CPNE8, NKIRAS2, SMPDL3B, CCND2, FHOD1, CAV1, MRPL35, CD40, COL1A1, GSTK1, PTMS, PKIA, CASK, H1-2, CXCL1, RGL1, ACP6, LRP4, PIGQ, FGF7, COL12A1, EDN1, MTA1, CREB3L1, AVPR1A, ESYT1, UNC5C, PABPN1, HOXB5, HOXC10, CERCAM, ANK1, GRIA3, DDIT4L, NDUFC1, CYP1B1, HEYL, ATP1A1, STEAP2, ASCC2, H1-10, RASL11B, TRIM54, RAD54L, PELO, FHL1, THBS2, MYD88, SERTAD4, PES1, C1QTNF3, PLA2G4B, SLC2A12, CCL7, HOXB2, FZD2, TMEM43, POPDC2, MVD, ATN1, ALDH1A1, TNFRSF11B, SIX2, RNF126, FAS, PCP4L1, BICC1, EGR3, ST8SIA4, CADM1, TPD52, DCBLD2

Column: 13395_2020_254_MOESM2_ESM.xlsx-MYOTUBES-Gene_ID
Caption: Additional file 2: FFold changes in WT and calpain-3 deficient myoblasts and myotubes
Genes (149): FGF21, GBP4, H1-2, C2, FBN1, FBLN1, NMRK2, COX6A2, OLFM1, PCOLCE, CHAC1, B3GNT5, ARPP21, PDPN, IGFBP7, FBLN2, SPON2, MYL2, TIMP3, MARCKS, AKR1B10, IGFBP5, RYR1, LRRN1, ADAMTS2, FAM20A, COL6A2, OLFML2B, CENPA, SERPING1, SCARA3, SERPINE2, ISG15, VAMP8, NREP, CCL7, NID2, WFS1, PDLIM1, GDF15, HRC, CXCL14, NEDD9, DDIT3, CRTAP, MYH8, PRXL2B, COL6A1, FMO1, SPHK1, PARP14, TCAP, ITGA11, CDV3, USP18, COL3A1, MAP1B, NUDT7, FSTL1, BMP4, CXCL12, EMP1, AEBP1, PRDX4, SLC40A1, COL1A1, SAMD9L, GGA2, GTPBP2, TNNT3, GADD45A, THBS2, SNURF, CHRNA1, CDSN, ALOX5, CSRP2, MGP, CAV1, FN1, ACOX2, CPXM1, DES, CHRNG, SLC6A9, BGN, CCN4, VCAM1, TRIB3, PPP1R3C, RNF213, IFIT3, LASP1, F2R, CSRP3, ANXA3, CXCL2, IFI27L2, BIN1, EHD4, SDR39U1, MAMSTR, GDE1, NCAM1, HSD11B1, ANKRD1, COL5A1, FEZ1, GASK1B, DCN, CXCL10, CHCHD10, MMP2, MMP14, IGFBP2, IGFBP4, OAS2, MT1E, RSAD2, ATF4, GJA1, LGALS3BP, PTBP1, CKB, PLAA, EFEMP2, RNASE4, CHI3L1, TBX1, BEX4, LOX, TPST1, SFRP1, CREB3, OLFML3, ACSS2, CRCT1, GPNMB, STBD1, CCN5, HERPUD1, PPP1R27, MYMK, VEGFD, MXRA8, ZDHHC12, SPARC, RUSC2, USP2
